Paper: PMC10258469
Source: Rummagene, which extracts columns of genes from supplementary tables. Genes are given as human symbols even where the study used another organism, and not in the table's order.

Column: 43856_2023_307_MOESM4_ESM.xlsx-Supplementary_Table-Gene_Symbol
Caption: platform using samples collected at multiple time points during the hospital course (Supplementary Table **2**)  Supplementary Data 2
Genes (437): MYL3 EPHB2 RBM3 CLTA RANBP3 BRSK2 MB EDA2R STMN1 RGMB TIMD4 NUDC CREB3L4 GMFG REG3A PYY RBFOX2 GM2A SCG3 CD300A PABPC3 CXCL16 STX7 SPP1 CCL15 CST6 KLHL13 PCDHGA12 PROC MYOC STX2 LRP11 CST5 NMB PTGDS DNAJB2 PGLS CRK AMBP ATP1B1 YBX1 SH3BGRL3 HDGF CA3 STC1 TREM1 STMN2 FIS1 DDR2 LCN1 DNASE1L2 GDF15 G3BP1 RETN CX3CL1 CD14 BTN3A3 HTRA2 PSMB1 MXRA7 PPP1R1A PCDHGA10 CBFB FAHD1 PCNP KRT20 ARHGAP1 CALCOCO2 CCDC50 SELENOM IL17RC CARD19 TNFRSF1A TRA2B PLEKHA7 GLRX HAMP LONP1 STX12 IL15RA CLEC4G CIRBP TFF3 TFF2 MAP1LC3B GLRX2 HOPX CD59 LTBP4 EFNB1 RNASE1 VIT PRSS22 ST13 CCK CFD EPHA2 RELT SPINK2 CHCHD10 CALB2 GAS1 MYOM2 DEFB135 PFDN2 TSSC4 PENK PPIC SPINK14 DEFA5 FADD ILF3 TMX3 JAM2 PLAUR IDUA PTH HNRNPAB VEGFD CTSA SPINK7 ITGB2 UBQLN4 CCN1 PIANP TMED2 AGRP UNC5B CHP1 C1GALT1C1 DCLK1 IDI2 SDF2L1 SNRPG FURIN TAGLN AMH DPY30 IGFBP2 PCDHAC2 MIA S100A16 NAXE THPO SUMF1 ESAM CSMD2 XG NBL1 KRT1 STAT5B FKBP7 RNASE4 SERPINC1 EFNB2 CD93 CTRB1 ASB9 CRIP2 HSPB6 ITSN1 ADAMTS13 FLRT2 NAT1 NDUFV2 APLP2 TNNI2 IL18 PCOLCE F3 CPLX2 GUCA2B TEAD4 CBR1 SMOC2 SUMO3 COL15A1 MYDGF CCL14 GABARAP ROR2 TWSG1 PNP RBP7 NECTIN2 EFNA2 EDDM3A TAF15 PAFAH1B2 EGFR ATP5PF ST3GAL6 DLK1 NXT2 EPHB6 CST4 VTI1B BAMBI CNPY3 CALCB TESC DEFB4A EPHA5 WFDC10A TNRC6B DCTN2 NRXN3 GABARAPL1 EPHB4 EIF3G CLMP PPBP NEGR1 VASN ARHGEF2 ATOX1 CISD1 CAPG EFNA5 EFEMP1 SEMA6C STX1A PRSS2 CNN1 NPDC1 TMED10 CLPS ACYP2 EIF1AD INA PET117 VPS26A CYRIB KRT5 LAMC2 AIF1L NPPB ERLEC1 SPARCL1 SUMO2 COL28A1 CST2 ASGR1 TNFRSF4 TAX1BP3 ZP4 COL18A1 LRP12 APOC3 SCARF1 DLL1 TNFRSF19 REG1B LILRA5 CHRDL2 POMC CRABP2 SERPINF1 MAZ VTI1A CD300C OXT MMP10 GLP1R AKR1B1 HDGFL3 STX8 MMP7 SHANK3 FCRL5 DBI TMEFF1 TXNDC12 ACTN2 REG4 C1QTNF1 SRL CHGB OCRL UNC5D MAGI2 GRN DLK2 SERPINA7 NUDT3 PTPN11 SLITRK1 PRKAR1B CHRDL1 EFNA4 SECTM1 DUT CLSTN3 IGSF8 IGFBP4 HSPA1A TNFRSF1B ART3 CCDC80 GSTP1 ST8SIA4 GCG PI15 OIT3 SRSF6 CD46 SRA1 IDI1 SH3BGRL REG3G RNASE6 MESD SRSF7 STX3 CPLX1 RBP5 SFN MYL6B DSC2 GHR LYZ UNC5C VEGFA MYL7 ANGPTL3 TTN LRP10 WFDC2 EWSR1 SCARF2 CSRP3 AZGP1 PRSS1 STMN3 SPINK4 SLPI PDCD5 MAP1LC3A RAD23A ANP32B INPP5E DDOST MAP2K2 PXDN CCN5 SLITRK4 PPY LEMD1 NSFL1C TXNDC5 RGMA IGFBP6 SPINK1 TNFRSF21 UBQLN2 EPHB1 TAC1 TNNT2 LCN2 TMPO ALDH1A3 ACVRL1 CADM3 GLA UFC1 PI3 WFDC1 ANGPT2 CPB1 NELL2 CST1 PRKCSH CADM2 PRSS3 PNLIPRP1 HTN3 UBE2E1 ARHGAP36 ENDOU FAM3D RBP4 CDNF FABP4 ITIH2 TEX29 AGR3 CEACAM8 PGRMC1 JTB CST3 TRAPPC3 SPON2 PEA15 TCEAL3 MPZ NUDT9 FABP3 SDSL CD55 HAVCR1 IGFLR1 EGFLAM FSTL3 NT5C TREM2 REG1A MSMB SEZ6L RAD23B SIRPB1 GGA1 PCSK1N SPARC RARRES2 PARVA MCL1 TWF1 SERPINE2 NXT1 PCDHGC3 PIR CD58 SELENOW FABP1 GP5 MANSC1 PDLIM4 CD7 DNAJB12 CANT1 BOLA1 PCSK1 MATN2 CILP APOF GLIPR2 TSTD1

Column: 43856_2023_307_MOESM6_ESM.pdf-3-Unnamed_2
Caption: Peer Review File
Genes (25): BOLA1 CTRB1 CHGB DDR2 CST3 EPHA2 GM2A FABP3 CPLX2 CLPS LCN2 CD59 CRK EFNB2 COL28A1 HDGF CA3 DBI DLK2 IGFLR1 DNAJB12 DSC2 ATOX1 EFNB1 CST5

Column: 43856_2023_307_MOESM6_ESM.pdf-4-Unnamed_2
Caption: Peer Review File
Genes (24): MB REG3A PTH RNASE1 PCDHGA1 MYL3 REG1A SUMO2 PNLIPRP1 SELENOW NBL1 PRSS3 MXRA7 STMN3 ROR2 PRSS1 NPPB SRL SPINK7 SPP1 PXDN RNASE6 PIANP PRSS2

Column: 43856_2023_307_MOESM6_ESM.pdf-6-TAGLN
Caption: Peer Review File
Genes (7): TNNT2 TNFRSF1A TFF3 TNFRSF19 TFF2 TMED10 TTN

Column: 43856_2023_307_MOESM3_ESM.xlsx-Table_2-Unnamed_1
Caption: discover proteins associated with COVID-AKI, we enrolled a prospective cohort of patients hospitalized with COVID-**1**  Supplementary Data 1
Genes (61): IGFLR1 DDR2 GM2A SRL ASGR1 REG3A PRSS1 CHGB SUMO2 TAGLN TNFRSF19 STMN3 CA3 CST5 FABP3 RNASE6 TMED10 CRK SPP1 DLK2 CTRB1 CD59 DNAJB12 TNFRSF1A SPINK7 PIANP LCN2 PRSS3 CPLX2 PCDHGA10 DSC2 SELENOW NBL1 MB EPHA2 CLPS ATOX1 PNLIPRP1 TNNT2 TFF3 REG1A MYL3 DBI EFNB1 RNASE1 PRSS2 COL28A1 PXDN TTN TFF2 NPPB BOLA1 EFNB2 ANGPT2 ACVRL1 APOF ROR2 HDGF CST3 MXRA7 PTH
